Paper: PMC10191753
Gene lists read by software from the paper's tables and supplementary files (Rummagene). Names were converted to human gene symbols, whatever the organism studied; row order is not kept.

Column: MI2023-3217261.nxml--Cytokines
Caption: concentrations of 21 cytokines between the MAR group and MSAR group are listed in **Table 4**  Cytokines levels in MAR group and MSAR groupCD38CD39CD73IFN-γIL-10IL-13IL-17AIL-1βIL-2IL-25IL-3IL-33IL-4IL-5IL-6IL-7IL-8IL-9TGF-β1TGF-β2TSLP
Genes (15): CD38, ENTPD1, IL10, IL13, IL17A, IL1B, IL2, IL3, IL4, IL5, IL6, IL7, IL9, NT5E, TSLP
